Gene lists read by software from the paper's tables and supplementary files (Rummagene). Names were converted to human gene symbols, whatever the organism studied; row order is not kept.

Genes (974): RPS14, HSPA9, HMGCS1, MYC, DSP, TSPAN33, ANXA1, EIF4A2, RSL1D1, SCD, UGT3A1, ITGB8, ISOC2, TRIM6, NIPSNAP2, RPL35A, ATF3, SLC25A39, SAT1, VRK3, ACO2, RPLP0, FAM20A, TMEM256, PRAP1, APOM, PSMD7, RPS24, IFITM3, GUSB, ITM2C, SLC22A6, JADE1, FTL, GPAT3, PBLD, ID2, KMT2E, HSP90AA1, EPB41L3, MT-ND5, FHL1, COMMD8, TNFAIP2, CD59, GPI, HBEGF, ACADSB, ABCC2, RAB5C, CTSC, LPAR6, PSMC1, CD151, MYLIP, MTHFR, RBP4, XPNPEP2, DHRS4L2, RPL30, GOSR2, NAP1L1, ENTPD5, SH3BP2, PRKCE, FAM151A, CREB5, TPP1, GADD45B, PRELID1, CCND2, MAN1C1, DHRS7, NARS1, NBL1, PAPPA, LGALS1, HMGCL, DAO, NHERF1, MTTP, LGALS3BP, YWHAH, PPM1K, THRSP, RNF145, GNS, CLDN2, ECHS1, RPL28, CYP4F3, NNMT, CD24, CCT6A, HNRNPD, HDHD3, FUS, SESN3, PSMB7, GNAS, HSPD1, MIOX, MRPL41, FUT6, PPP1R10, MAP3K1, BTG1, BICC1, RPS27L, GNPDA1, SUCLG1, IKBIP, GSTA1, HLA-C, ANXA3, LGMN, MARCKSL1, MT-ATP6, RBPMS, ACSF2, AKAP12, CALM2, MRPL52, HLA-B, ATP5MC3, PTP4A1, SULT1C2, RPS2, RPS15, ALDH1L1, MT1F, RPS16, IL32, SLFN5, ATP5F1B, LACTB2, EPB41L4A, IDH1, PSME1, FAM13A, COL4A1, BHMT, SBSPON, SPARC, FILIP1L, MACC1, RPS15A, CPM, PTER, TIA1, EPCAM, UBXN1, PLAAT3, PLK2, COX5A, FAM107B, LGALS2, MYADM, RPL13A, PLEKHA4, PCYT2, BEST1, HSPB8, SYTL2, OGDH, GLYATL1, EBP, LYRM1, ATP5MK, SH3YL1, SRI, SLC5A2, HLA-E, UPB1, ADGRG1, CD2AP, OXR1, PPP1R21, FAM177A1, SSX2IP, ARL4C, NTN4, NDUFS2, TRIM38, C1orf21, UBE2S, ATF5, NPM1, KCNJ15, ID3, RPL21, RPS20, PIGR, COBLL1, MT-ND4, REXO2, PDLIM5, TDP2, UQCC5, TJP1, DST, ATP6V0E2, LEAP2, CXCL2, TALDO1, BCL3, ZFP36, RPL27A, SPRY1, ATP5MJ, GRINA, TMEM50A, TRIM24, TSPAN12, VCAM1, SINHCAF, TSPO, AK2, CLDN4, SELENOP, PDE1A, C12orf75, SLC16A9, TMEM150C, EPB41L1, VNN1, SPON2, EEF1A1, RHOC, RSL24D1, CLDN1, PYROXD1, EGR1, PKLR, AGT, PTTG1IP, MITF, SLC3A2, SLC12A1, BBOX1, GOT1, PTPN1, COA3, RNF213, JUN, SLC38A1, SLC2A2, ARPC2, CMTM3, SOX4, IDI1, GAPDH, BAMBI, PTPN11, RPS8, SUCNR1, MT-ND2, TIMP1, DUSP3, SOD1, EMX2, ANKS4B, ITGA6, ACOT13, RHOA, ARF4, PHYH, PDLIM1, SLC6A8, SLC34A3, AQP1, SVIL, GPC6, PSAT1, ANXA11, ATP6V1C1, PLCB4, ANKRD17, SLC22A12, SMARCA5, CBR1, POU3F3, BLVRB, PRR13, GGT6, RIPK2, AHCYL1, APBB1IP, IGFBP6, TFPI, GBP1, CRYL1, SLC35F6, PLAAT4, HMGB3, SQSTM1, ARL5B, IGFBP7, DDC, RPS6, H1-10, DUSP23, MYOF, ANXA5, PABPC1, RPL39, STMN1, HSPA1A, GUCY1A1, TOB1, NPL, MAP1LC3B, SAMD5, TMEM192, MYO6, WDR72, TSPAN1, FLRT3, UBC, PDZK1, DDT, OAZ1, BHMT2, C19orf33, AKR1B10, EIF1AY, TMSB4X, PDZK1IP1, SLC11A2, FOSB, EMP3, HINT2, CMBL, PFN2, SAT2, WASF2, MT2A, ATP6V1D, ETFB, FLNB, UBE2G2, GSTA2, PERP, ASS1, PARP14, REL, UGT2B7, CLTRN, IFI44L, GCHFR, RPS27A, CYBA, SOSTDC1, SEPHS2, ACSL1, SLC16A12, MLEC, PGPEP1, UGT2A3, LHPP, SLC36A2, CLSTN2, SORD, MRPL1, HAO2, TMEM14C, HES1, TCEA3, PCP4, EIF3D, MCCD1, ZFP36L2, NDUFA3, TENT5A, HSDL2, SLC22A8, SPATS2L, CHDH, ALDH8A1, JUNB, PLEKHB2, ALB, S100A1, H2AZ1, UQCRQ, ACOT7, MAP7D2, CLDN3, MAL, RPS25, LRRK2, RRAD, CEBPB, EHHADH, TUBB, GPATCH2L, HNRNPA1, LBR, PHB1, ANXA6, ASB8, DHRS4, KMT2C, MACROD1, RPL8, MTCH2, TNFRSF12A, NOP53, CCL20, ATP6V0A1, CSTB, PIPOX, NQO2, CTSB, GCC2, ATRX, TRAM1, NAMPT, ANGPTL3, TMEM123, MSMO1, GCLM, RPL37A, ERH, RPL23A, VCAN, DDIT3, BCLAF1, UGCG, PCYOX1, SUCLG2, ALDH9A1, DPYS, MGST1, FGB, RBM47, VIM, AKR1A1, ATP5F1D, SLC7A7, RPL12, RPS4Y1, RPL29, GPD1, RPL18, TUBA1A, NKAIN4, IER2, TCN2, SLC13A1, EPB41L2, ATP6V1F, SDC2, NOSTRIN, BTG2, BNIP3L, ACTN4, PDXDC1, AGMAT, ITGB1, SERPINF2, QDPR, DDX17, UQCR11, RPS18, SLC13A3, KCNK5, SLC27A2, PCBD1, CAVIN1, ALPL, AIFM1, APLP2, APOE, NFIA, ANXA4, GALM, ESPN, CPE, SPTBN1, HIF1A, AK4, GSTP1, CYP1B1, NPLOC4, RPS29, RPS12, CEBPD, SGK2, AFM, SLC16A10, SRSF7, SLC17A5, ADIRF, ICAM1, GLRX, CCL2, DDAH1, SET, PPCS, GPX3, COX7B, SLC25A6, GBA3, PTH1R, FAHD1, GABARAPL1, PDIA3, FOS, GPC4, CDH6, EPHX1, TAX1BP1, HLA-DRA, COL8A1, DNAJA1, MSRA, ZNF385B, ATP6V1E1, MET, SPINT2, TNFRSF11B, NOX4, YBX3, CRIM1, RPL14, ZCRB1, KCTD12, SLC39A10, IFI16, CD83, CXCL14, RPS19, RPL23, HMGN5, DBT, CCND1, FSTL3, NQO1, SPEF2, PPP1R15A, CLIC4, ATP5F1A, SDC1, LTF, HEXIM1, RSRP1, CISD1, SURF4, RPL4, CTSA, SUMO2, PON2, ALDOB, KLF10, TFPI2, EID1, ATP6V0D1, ACSM2B, SLC47A2, RPL32, ACAA1, LAP3, LAPTM4A, COX14, APP, HSPA6, APOL6, SLC34A1, FTH1, ARG2, H4C3, LIMA1, SSTR2, TPM4, KLF5, CALM1, ANXA2, ARL6IP1, SFXN1, BAZ1A, NR2F2, UMOD, RNF152, CXCL6, ALDH4A1, PARP4, ATP5ME, CXCL16, TACSTD2, SCRN2, SLC31A1, RAB29, DCDC2, SLC25A13, RPL3, FABP3, SKP1, PRKAR2A, PLIN2, RPL38, BLOC1S6, AKR1C3, SDC4, PDP2, ATP1B1, EIF4B, ASRGL1, JAK1, C19orf12, SOX6, MDK, FOXC1, DDX5, MT-CO1, S100A10, AGPAT3, TAF13, SLC44A4, FAU, MT1E, B2M, PFN1, MMP7, INSIG1, SLC28A1, ASPDH, SLC7A9, ATP11A, TXNRD1, CHCHD10, FNBP1L, DMKN, EFNA1, DCXR, IRF1, JUP, NUCB2, TNFAIP3, MGLL, ENO1, CA12, RPS10, CDKN1C, NDUFB1, MAP3K2, GLUL, C3orf85, EIF4A3, PDK4, FABP1, NDUFAB1, TBL1X, TXN, HSPA4L, RPL7, ZC3H15, ATP6AP2, LARP4, RND3, PAQR5, SLC22A2, CLTC, NFKBIZ, USP14, RAB11FIP3, TMSB10, KRT7, USP2, RPS9, SLK, IDH2, PLCL1, SPARCL1, SOX9, ADI1, PEPD, ACSM2A, MAOA, RACK1, WFDC2, XRCC5, TMPO, RPS3A, CALML3, H3-3B, GFRA1, LEPROT, PPDPF, GLUD1, PNRC1, AGXT2, HADH, TNFSF10, SLC3A1, PKHD1, GDA, RPS13, AOC1, CAV2, LDHB, ATP5IF1, KHK, ATP5F1E, CLCN5, KRT18, MT-ND1, ERI3, MT-ND4L, ARHGEF12, ARHGAP29, SLC5A12, EZR, GHITM, HPD, NTRK2, GYPC, GADD45G, DNAJB1, DNAJC15, CST3, RPS23, TKT, GLS, AP1M2, RPLP2, TBX2, ACAT2, SLC25A3, RPL6, EPHX2, PHYHIPL, EPRS1, MT1H, CXADR, PFKFB2, CLU, KRT19, RBMX, FAH, LDAF1, VGLL4, MMAB, HSD17B14, CXCL12, TLN1, PMAIP1, ACP5, COX8A, MYEF2, RPL41, EBAG9, SYNGR2, TFCP2L1, ACOX1, EPC1, VCP, PTPN13, GALNT11, HLA-DRB5, ACO1, APOC3, PTGR1, PTN, MT-ATP8, LAPTM4B, TOP1, SLIRP, ETNK2, GPS1, KIAA1191, ABCB1, UACA, ECI2, CDV3, PRDX1, UQCRFS1, RFFL, LDLR, PLTP, PRLR, PLEKHH2, AHNAK, TMEM106A, UQCRC1, RPS27, MT1M, RCN1, YBX1, SLC39A5, CAT, SLC67A1, COTL1, TXNIP, MAPT, SF3B5, PROM1, CCN2, LRRC37A3, DDAH2, SELENBP1, MYL12A, ATP5MC1, PLSCR1, CXCL3, NPNT, IFI6, SMPD1, ACSS2, SLC43A2, THBS1, CES2, CD63, CXCL1, SLC16A4, ARL4A, AAK1, TMEM37, NINJ1, MED13L, GOLGA4, TM4SF18, ARID5B, LYG1, ROMO1, DBI, PTMA, CLDN7, PPFIBP1, RPS5, GSTO1, CD9, SLC37A4, CDKN1A, MT1G, PNPO, ADAMTS1, HSPA1B, NFKBIA, RBBP6, SLC7A8, CRYM, IFITM2, MYLK, RPL13, NUP58, IER3, CITED4, RBP5, IFI27, BORCS7, CCDC146, MARCKS, ELF3, FKBP5, TMEM98, TMEM174, SPP1, SLCO4C1, SCIN, MDH1, RPL37, EIF4G3, RPS4X, AKR1C1, RPL15, GSR, ALPK2, MAF, SLC25A10, SERPING1, CRYAB, CRIP2, BTF3, S100A11, RPL11, RPL26, TMEM14B, NCOA7, DSG2, RPL18A, ENOSF1, CYP4F2, PCF11, LRRFIP1, EEF1B2, CAPG, RPL10A, SELENOM, SSRP1, RPL5, MOCS2, RPL34, FN3K, NDUFS1, ATP5PB, CYP17A1, COX6C, THY1, SFXN2, MAFF, PEBP1, IQGAP1, MACF1, ATOX1, FZD1, HPGD, RNF186, AR, GPT2, ZNF22, REG1A, MYL12B, ADD3, PUM3, RIDA, BIRC3, HMOX1, RTN3, YWHAZ, QPRT, ATP6V1A, NUFIP2, RPL10, MT-CYB, PRXL2A, CIB1, SLC17A3, RPS3, AMD1, SCRN1, HMGB1, ALDH1B1, PHF14, SEMA5A, VEZF1, TES, SLC25A16, TPM1, RPL22, RPLP1, TBCA, UGDH, S100A13, CPVL, TOMM20, RPL31, ALDH1A1, ZNF33B, TXNDC17, NRXN2, RTCA, S100A6, ID4, GPX2, DPEP1, NUDT16, TAOK1, LRG1, UQCR10, CTXN3, BCAM, SLC4A4, G0S2, ANXA13, SEMA6A, TKFC, EEF1D, SOCS3, TMEM176A, PSMD11, SDCBP, SNX10, DIO1
Column: Table_4.xlsx-PTC-gene_id
Caption: representative DEGs in renal tubules in IgAN and control subjects ( Figure 3A and **Supplemental Table 4**)  DEGs in tubular cells from IgAN and control subjects  Click here for additional data file

Genes (399): ROMO1, MRPS12, FXYD2, HMGCS2, GATA2, ATP5MC3, HIPK2, ZNF844, PTPN13, ACTB, EIF4A2, NICOL1, CA12, UQCRFS1, TPM4, ASRGL1, FAM107B, RNPC3, GOLGB1, RPS4Y1, NUCB2, AGXT2, WFDC2, IRF1, SCNN1G, CLU, RNF181, COX5A, PRDX5, NAXE, DDIT3, ATP5MC1, BBOX1, SUCLG1, ATP5F1E, PLCXD2, AMD1, CCN1, GAPDH, PAWR, TMEM256, ATXN7L3B, COX6B1, SLC7A8, SMIM10L1, CD2AP, MAP4K3, YY1, LIMCH1, SSRP1, S100A11, CDH1, HEXIM1, ATOX1, NUFIP2, FERMT2, DNAJB1, JUN, TXNDC17, SOX9, ABCB1, NDUFB1, RPLP0, HNRNPU, FOLR1, FAM107A, LDHB, NDUFV3, COX7A2, NDUFA1, ATP5PB, IDI1, TMEM141, MECOM, ADM, RBBP6, FABP3, SLC22A8, PMAIP1, REEP5, AIF1L, VIM, HSD11B2, ELF2, CCDC178, HSP90AB1, TMSB4X, PDZK1IP1, ZNF503, HLA-E, SCN2A, SLC12A1, TUBB2B, MT-ND3, CRYAB, ATP5MK, SLC16A9, BCAM, FOS, UQCRC1, SOX4, NHERF1, HNRNPA2B1, MIOX, NDUFB7, ATP5MJ, ACSM2B, FTH1, ACO1, DUSP6, MT1X, GPX3, ADAMTS1, AK4, CCNL1, PSMB6, COX7B, GLYAT, MT2A, RPS29, TACSTD2, ZFP36, NFKBIA, ATP1B3, ZMYND8, PSMA7, DCXR, KCNJ16, DEFB1, COX5B, RPS21, PNRC1, STC1, NPR3, UQCR10, CDKN1C, MT-ND1, BRD2, CUBN, FGL2, HSPH1, SCIN, MSMO1, NPNT, BTG2, PAPPA2, ATP5F1D, TXN, TAOK1, RSRP1, AGMAT, SLIRP, SMDT1, MICOS13, KCNJ15, ATF3, COX8A, SORL1, ETFB, EGR1, SUCNR1, UACA, ANGPT1, TMEM176A, BHMT2, FYB2, GSTA1, EIF3K, QPRT, SLC39A10, COX4I1, MDH2, NDUFA6, EMX2, TKT, SLC25A5, IER3, DAB2, MT-ND6, MT1E, ALDOB, KLF10, ACAA1, ZBTB20, HOXA7, UQCR11, IDH2, MT1F, DDIT4, RPL37A, MT1H, EIF1AY, DDX24, SPTLC2, URI1, RASL11A, DMAC1, PEPD, FABP1, GLTP, PDIA3, SCD, KLF5, SQLE, UQCRQ, DACH1, SPIRE1, ECHS1, NDUFA11, FAHD1, SLC5A12, PIGR, RBMS1, SAT1, CCN2, DCDC2, CEBPD, LRP2, SINHCAF, SCAND1, C6orf62, KLK1, ID2, CAPG, COBLL1, LGALS2, NDUFAB1, COX7C, UMOD, CTSH, PPP1R15A, EHF, CTSA, DNAJA1, MUC15, PTMS, SLC13A1, HLA-B, CKB, MAFB, ITGA2, ATP5MG, DPEP1, ACSL4, TMEM123, DSP, UBE2S, WNK4, RPL35A, SCNN1B, ARHGAP5, ASS1, KCTD12, PCF11, ATP5ME, FXYD4, SLC22A6, MRPL41, CSNK1A1, TMEM72, CRABP1, FAM151A, NDUFS8, ACSL3, ZFP36L1, UCHL1, CITED2, NTN4, MT-ND4L, APOE, H3-3B, ASAP2, CXCL14, RPL10, MYLIP, IGFBP7, GADD45B, TENT5A, SLC3A2, HBEGF, CYC1, NDUFB10, NDUFA3, CD24, S100A4, SELENOM, TSPAN1, RPS12, GSTM3, ACVR1B, CHCHD10, PLTP, DBI, HIP1, PHF3, ATP5PO, UTRN, RPS28, TMEM178A, RRAD, CLINT1, ELF3, NQO1, NDUFA13, TIMM13, RBM3, FTL, RALBP1, CMBL, NEDD4L, MCCD1, SYTL2, GRINA, S100A6, SLC13A3, NDUFB9, UBC, VPS13C, ACAT2, FOSB, BTG1, RPS4X, ANK2, COX6C, SAT2, GNAS, KMT2A, PRSS8, MAL, NFE2L2, EPCAM, SLC12A2, CALB1, AQP2, CADPS2, APP, SLC25A3, GATM, NELL1, IGFBP3, PTTG1IP, PPP2R3A, ATP5MF, GATA3, UQCRC2, RPS2, PAX8, COX7A1, MACF1, H4C3, TXNIP, BOLA3, DPYS, KMT2C, CTSB, IER2, COXFA4, ACSM2A, EFCAB14, INSIG1, NDUFS5, KITLG, ID1, SLC16A7, WSB1, GADD45G, PPP1R1A, PPP1R10, NDUFS7, NDRG1, CXCL2, DDX17, TFCP2L1, MMP7, ATP5F1B, NDUFB2, TCIM, SRSF7, CDV3, MUC1, DDX3X, ANXA2, KHK, SERPING1, NFKBIZ, ATP5F1A, DHRS7, PTP4A2, CAMK2N1, UGT2B7, SLC8A1, SLC4A4, CHD3, CXCL3, ANAPC11, UQCRH, TCEAL4, BICC1, JUNB
Column: Table_4.xlsx-DTC-gene_id
Caption: representative DEGs in renal tubules in IgAN and control subjects ( Figure 3A and **Supplemental Table 4**)  DEGs in tubular cells from IgAN and control subjects  Click here for additional data file

Genes (912): CIRBP, PPP1R10, DST, TMEM207, SMC1A, MXI1, ZMYM4, EPC1, CXCL14, BTBD7, SYNE2, NDUFV3, ADIRF, ZMIZ1, CEBPD, TM9SF3, ITGB6, JUNB, MYH9, CUTA, PLCXD2, MGST3, SLC16A7, LTAP1, ENPP4, HINT2, CAPRIN1, SCIN, ARPC5, KLF6, COX5A, ASPH, RBBP8, NDUFB4, B4GALT5, CISD1, PHF3, CTBP2, STAT3, YWHAH, MCCD1, OFD1, RPL35A, ATP5ME, ERBB4, TAGLN2, TCP1, URI1, SPIN1, CTSO, LIMCH1, PLEKHA1, TMF1, DEPTOR, CYB5A, SLC34A2, MED13L, NDUFB1, CLCN3, IL32, MRPL41, CEBPZ, ZFP36L2, CERT1, ACTR3, BRD10, SSRP1, CCN2, APLP2, HNRNPA3, EEA1, SLC4A7, TRAM1, S100A2, FOS, PIGR, CCAR1, RBMS1, CCNL1, PRPF40A, RHOQ, PPP2R3A, COL4A4, RRBP1, CHD1, PTMA, MT-ND1, RIF1, PAM, S100A11, NOL8, EZR, IRF2BP2, FNDC3B, TRA2A, EIF4G2, BCLAF1, SYTL4, UMOD, EPHX2, ECHS1, TCIM, REST, RBM17, ICE1, NCOR1, SUCLG1, RPL7, LRG1, PBLD, NDUFA6, BRD3, S100A13, SPTLC2, ADAM10, DHRS7, GSTA1, SLC39A6, DDT, ATF3, DDX17, ROCK1, CHORDC1, SDC2, SPPL2A, HSP90B1, ZFP36L1, CDK2AP2, IGFBP2, DNAJB1, CAVIN1, NCKAP1, DCXR, NDUFS2, BMPR2, AKAP11, NDUFV1, FIBIN, SKIL, RPS21, UPF2, SEC62, HOOK3, NAA38, KPNB1, CYFIP2, GSTA2, NDUFB2, SOCS3, SLCO3A1, MAN1A2, ANXA3, TIMP1, TRIM2, ACP3, PDLIM5, CD24, PTMS, ARSD, DMAC1, KCNJ1, MT-ND3, AKAP12, XRCC5, DNAJA1, B2M, NFE2L2, EPB41L4A, ANXA1, SERPINA5, HSP90AA1, FCHO2, SLC25A3, COX4I1, ID1, RPL34, CAMK2N1, CSRP2, MACC1, UBE2H, CCDC186, EEF2, COX6A1, GALNT3, LIMA1, ATP5PO, UPP1, SYNE1, ANAPC11, TASOR2, JUN, MYO6, DUSP6, SUPT16H, NAXE, RPL30, EIF4A2, NDUFA1, BOD1L1, PRPF38B, FLNB, GLG1, CYC1, PPP1R12A, SHOC2, CTTNBP2NL, SAFB, NIPBL, BDP1, TNFRSF12A, CASR, HLA-B, HSPA8, GAPDH, LAMB1, STRBP, SVIL, ITGB8, EIF3K, TFCP2L1, NDUFB11, GALNT1, DDIT3, SORT1, ACIN1, PTP4A2, THOC2, CRYAB, JUND, PURA, SULT1A1, SPP1, MTUS1, MRPL12, RBM3, ANXA4, UBTF, SMARCC1, UQCRH, ATP5F1E, ARFGAP3, PPFIA1, OGDHL, NUPR2, VPS13A, CLDN10, BRD2, PRKACB, ADD3, CLIP1, RRAGD, KLF5, DEFB1, RPS28, ARHGAP29, KLF10, PGK1, NFKBIZ, RPL37A, PCBD1, TMEM59, CYS1, TMEM256, FTL, TMEM123, CHL1, SLU7, RSRP1, HDGF, NF1, NDUFAF8, SCRN1, FXYD2, VIM, PARD6B, GRB2, SH3GLB1, GADD45A, ATP5MC3, DDX24, SLIRP, TMPO, DUSP1, DDX21, ZFR, MYEF2, TAF1D, MSMO1, CDC42BPA, UGCG, CCN1, MDH2, SRRM2, MPHOSPH8, DSP, ALCAM, CAPS, SECISBP2L, THSD7A, VEZF1, COL4A2, DHX40, KLHL13, C6orf62, CPVL, BHLHE40, SMARCA5, RB1CC1, ATP5MF, WASF2, GPX4, RNF145, DHX36, IER3, IQGAP1, PON2, DPP4, ATP5MK, CDK13, GAREM1, TMEM205, UQCRFS1, NUB1, IL6ST, TUBA1A, DNASE1, SYNCRIP, FIS1, FOSB, RPS3A, BEX3, BAZ1B, C16orf89, RBM39, TRIM56, HIGD2A, RPAP2, NPM1, GNAQ, PCK1, POLR2L, SETD2, SERBP1, HOXC10, RPL39, MYADM, PAPPA2, DHX9, GSTM3, CPM, HSPE1, BLTP1, ARID4B, TMEM176A, ALDOB, CDV3, SMIM14, NDUFC2, HNRNPK, CKAP4, ROMO1, RPS27A, KLF9, PTPN11, MBD2, TPI1, TSPAN1, RPS2, NONO, PNPLA8, SDC1, TPM4, RSBN1L, CHD2, FOXC1, TMEM141, PPP1R15A, PRDX5, ELOB, ATP5MC2, IGFBP3, ID3, ITM2B, DNAJC21, RPL21, TPM1, GCC2, UBXN4, SPAG9, PLAU, ANXA2, RHOA, DHX29, FYB1, TXN, DECR1, AHNAK, BICC1, KLF4, RPS3, MAGI3, CDC42BPB, APOL1, NDUFS4, ATP5MJ, ITSN2, EFEMP1, SESTD1, HIF1A, MT-CO2, ARHGAP5, ATP5MG, LRRC58, ADNP, PCM1, TRIM24, MLH3, RPL8, TNFSF10, C12orf75, USP47, ID2, RBM8A, COL4A1, ZHX3, CD59, TMEM245, LGR4, HBEGF, PFN2, IDH2, NRIP1, RPS4Y1, UQCRC2, MIA3, ENOSF1, ZC3HAV1, HLA-C, AP1S1, ZFP36, TM9SF2, LAMC2, RPS5, EIF4A3, SRSF3, SOX4, PCNX4, CDKL2, NUFIP2, SGK1, UBXN2A, ASH1L, NDUFA10, NR2F2, ADGRF1, BBX, ARFGEF1, MT-CO3, IER2, MSN, TACSTD2, MICOS13, ETFB, PEG10, RAB21, EIF4G3, PRRC2C, HSP90AB1, RBM47, TXN2, ZKSCAN1, BORCS7, TMSB10, CBX3, IPO7, CNP, STAG2, SLPI, NDUFS7, SLTM, COMMD6, LDHA, FGD4, COX6B1, DICER1, CSDE1, PHPT1, PAX8, JMJD1C, NFIA, RSF1, COX7A2, AKAP9, IGFBP6, TMEM223, CFLAR, ZNF148, COA3, NFE2L1, TOB1, EIF4G1, NDUFA3, KMT2A, VCL, NDUFA11, OXR1, TLN1, CNDP2, ELF3, COBLL1, RPL10, BRD7, MSI2, RPS29, MFHAS1, KRT18, LDHB, FNBP1, SMCHD1, DCDC2, SERINC1, TMEM52B, MORF4L1, SLC26A7, RSRC2, RASD1, CDS1, KTN1, CITED2, C1orf54, BIRC3, QKI, ANKRD17, PKN2, XRN2, CLIC4, PPP1R1A, TPR, TMPRSS4, NME4, THBS1, TNRC6B, SUDS3, EHF, CRIM1, CLDN4, EPRS1, FRMD4A, PAK2, MARCKS, MIA2, RPL36, CLTC, KCNJ16, CREB5, CHCHD10, UQCR10, PCF11, RPS13, COX6C, NOLC1, ATP5F1B, SELENOM, KIF5B, DYNC2I1, ACBD5, ZRSR2, NDUFC1, SINHCAF, H3-3B, POU3F3, PROM1, NFIC, SYTL2, CXCL12, NDUFB7, KDM5B, HSPA1A, ANXA5, TAPBP, SRSF7, AMD1, COX8A, APPL1, GADD45B, ADAMTS1, KRT7, CLDN3, APP, MZT2B, HNRNPR, RPL41, TCEAL9, PLEKHH2, ATP5PB, MIDN, LDHD, CEP350, COL18A1, RHOB, MPHOSPH10, SLK, SLCO4C1, ACSL4, PTGR1, FOXO3, SAT1, KAZN, RAB10, NDUFA8, XPC, HLA-E, SLC39A10, CLINT1, PHACTR2, RPS14, FAM107B, MYO9A, FABP1, BPTF, ZFAND5, MGST1, BAZ2B, PTBP3, COX7C, CAST, ANKRD11, CHCHD2, KLF2, PVALB, CUL3, UQCC5, MMP7, ZFHX3, TOMM7, MT-CYB, SPATS2L, DDX5, MYL12A, KDSR, RPL26, UTRN, DNAJC3, ACTN4, CD81, NDUFS8, BZW1, ITM2C, PPP2R5A, COX7A1, SOD2, ROCK2, HNRNPA2B1, ZNF638, SPTBN1, PKHD1, JADE1, PLCB1, NDUFB9, PTPN13, HSPA1B, TSC22D1, GNB1, ELF1, IFITM3, TRIOBP, WWC1, CDC73, FTH1, COXFA4, ERBB3, SWAP70, PPIF, FGL2, POLK, ZNF292, PRDX2, ECI1, GLS, BSG, FECH, BLVRB, CD2AP, LRRFIP1, UQCRC1, MYOF, RNF144B, BCAM, DNAJB4, CXCL1, ARHGEF12, NAP1L4, CPD, TSPAN8, ODF2L, DSTN, JUP, TOP2B, SOX9, LONP2, CLU, TRIP11, PNRC1, YY1, UACA, PCSK1N, ALKBH7, EIF1AX, LRP10, TAOK1, EMP1, SBDS, QPRT, PDIA3, HIPK2, NTN4, PHACTR4, HSPH1, BTG2, CTNNA1, NSD3, NPR3, NPEPPS, CLSTN1, ASAP2, RPS12, CXXC5, SLC2A12, HRG, VCAN, HLA-A, CLCNKB, DEK, UBA52, JAK1, RNF213, SDCBP, ATP5PD, CPEB4, PRRG4, ATP6V0D2, MYLIP, BBOX1, LEPROT, COX7B, PRPF6, LAMP1, TIMP3, GLUL, MACF1, ZBTB38, PTTG1IP, TES, ARID5B, CREBRF, PPP1CB, CANX, CCL2, TMSB4X, SLC3A1, ARHGEF28, GPBP1, PLEKHA4, ATP13A3, CRABP1, EPB41L1, TBL1XR1, RPS19, ZBTB7A, COX5B, AP2B1, NDUFA13, MRPL52, SETX, AFF4, SON, ANKRD12, PAPOLA, SMARCA2, MAP1LC3B, NEDD9, GPX3, CD46, RAB13, PDXDC1, CSTB, DBI, KMT2E, SLC25A4, S100A10, KLF13, OXSR1, CADM1, UCHL1, SPINT2, SYAP1, TRIM38, ITGA2, PEPD, ITGB1, WWTR1, RBBP6, RAB11FIP1, CD55, LMNA, GTF2I, GPATCH8, RRAD, HNRNPU, NFKBIA, AP2A2, TMEM43, CLDN14, SIM1, WWC2, NNMT, SERPING1, PPP1R9A, SRSF11, NDUFS6, PRRC2B, PTPN1, NDUFAB1, MYO1C, GDF15, P3H2, PARP14, STAU1, CMBL, CXCL2, SFPQ, HSPA5, TJP1, TEX9, UGT8, VPS13C, MYCBP2, NQO1, EFNA1, NCOA7, CD44, NOP56, NAP1L1, EGR1, MAFF, CYP1B1, RPL9, IRF1, BRD4, UBL5, LIX1, LMO4, UQCRQ, DFFA, ERBIN, GSTP1, HIP1, ATP5PF, SMS, SOD3, KHDRBS1, YBX3, LPP, HECTD1, LNPEP, CDKN1A, TPM3, KDM5A, UQCR11, MRPL36, SHTN1, CALR, ATP11A, CLMN, PLSCR1, TAOK3, TMEM184C, MPC1, ATRX, USP9X, SF3B2, WFDC2, USP1, SLC25A5, TFPI, ATP5MC1, SLC25A6, ID4, TXNIP, PMAIP1, CXCL3, FAM120A, GOLGB1, MBNL1, SKAP2, SASH1, FAM107A, ATOX1, ALDH1L1, ATP5F1D, TRIM33, MAN1A1, WEE1, SLC16A9, CHD4, PERP, UBL3, PPFIBP1, KMT2C, ATP5F1A, PARP4, APRT
Column: Table_4.xlsx-LOH-gene_id
Caption: representative DEGs in renal tubules in IgAN and control subjects ( Figure 3A and **Supplemental Table 4**)  DEGs in tubular cells from IgAN and control subjects  Click here for additional data file

Genes (326): NUDT4, BAG3, IRF1, GAPDH, FAM107B, ACTB, BOD1, LRATD2, MPC2, COX5A, EIF4A3, UQCRC2, ATP6V0D2, SMIM5, ACAT2, SYNE2, CADPS2, ZFP36L2, PCSK1N, CDKN2AIP, COX6C, COX7B, SGK1, ERC1, AKAP12, SQLE, EDN1, SOX9, KLF10, EMX2, RGS16, ACSM2A, ATP5MG, KLF6, MIDN, RHOB, ALDH1A1, TMSB4X, GPRC5A, SRSF7, ELOB, TUBA1B, CDKN1A, MT-ND4L, DNAJB4, HLA-DRB5, CEBPD, ABHD11, FADS1, TBX3, ATP1B1, CSTB, OGDHL, SKAP2, GADD45A, GPX3, SLC8A1, CLDN3, LAMB4, MPC1, ADAMTS1, MCCD1, TIFA, KRT19, HSPA6, RTN3, SERPINB1, MT1X, ATP6V1G3, RNF19A, ATP5MC3, KLF5, BICC1, URI1, DUSP1, PPP1R15A, DEPP1, PTGER1, ADM, CA12, EHF, RALBP1, ADI1, ARL5B, CXCL3, GSTA1, JPT1, PRSS22, CRYAB, H3-3B, IDH2, MYLIP, ATP8B1, RPS6, ALAS1, DEFB1, PTH1R, MYH10, BCL3, EIF1AX, GADD45G, BICD1, BRD7, PDK4, S100A10, IFITM3, ERG28, HOXA9, CHD3, ATP1A1, HOXA10, PHLDA1, NUFIP2, NFKBIA, IGFBP5, TMEM176A, GADD45B, MT2A, SOD2, CDV3, ACTG1, RPS4Y1, KCNJ13, SPP1, NQO1, CLCNKB, PVALB, SOCS1, TPM4, HLA-DRA, YBX3, RHOBTB3, CD83, SCNN1G, TPI1, NR1D1, CD9, HBEGF, NDUFS7, ARL4D, MRPL41, METTL9, HNRNPA2B1, GNAS, RAB11FIP2, HIF1A, DDIT3, ID4, TMEM52B, CXCL2, AGR2, TTC14, CTSB, TFAP2B, SLC16A9, APOE, INSIG1, QPRT, NTN4, PTGR1, RPS4X, SLC25A5, SOCS2, PDZK1IP1, LDHB, UGT2B7, ROCK2, PLSCR1, TM7SF2, ST6GAL1, COX6B1, SLC26A4, CLDN4, UMOD, DDX3Y, CCL2, SPTLC2, ATF3, CAMK2N1, IER3, RRAD, SERPINA5, SAMSN1, PKM, TMEM176B, SLC16A7, FDFT1, YPEL2, CALB1, S100A11, TSC22D3, HMGCS1, ELF5, NOLC1, FAM177A1, NCOA7, MAN1A1, DCXR, ARL4C, DHRS7, NAMPT, S100A2, EDNRB, PTP4A2, ALDH4A1, CYFIP2, ZNF385D, CCDC47, TIMP3, PAPOLA, TXNIP, NR0B2, H1-10, HEXIM1, IDI1, SULT1C2, PNISR, NREP, CCND2, CXCL14, UBAC2, MMP7, PLPP3, LITAF, CHGB, MAL, THSD7A, CMBL, CIRBP, NDRG1, ANKRD37, DBI, FXYD4, ICAM1, AQP3, FABP1, LPCAT2, ITM2C, CFL2, CDKN1C, H1-2, TACSTD2, JUNB, CTSA, FDPS, BRI3, LRG1, CKS2, BORCS7, DNAJC21, MT-ND5, DNAJB6, MYADM, VEGFA, KRT7, EIF3K, CITED2, SUCNR1, PLCL2, HNRNPU, ARHGAP29, HSPA5, TCF4, SCNN1A, ATP5MC2, RRAGD, DDX3X, LGALS3, GLA, MAGI3, SKIL, ABCB1, SUCLG1, FOLR1, COA3, DNAJA1, UBC, SMARCA2, SOCS3, KITLG, ATP5F1D, H4C3, CHORDC1, FTL, WSB1, ALDH2, HLA-DRB1, ASAP2, WWC1, MIOX, UCHL1, MAFF, PFKFB3, COX8A, ID3, RHBG, HLA-E, SLC25A29, PMAIP1, IL6ST, CTSD, F11R, TCP1, PAPPA, BLVRB, WNK1, HS6ST1, RHCG, MSMO1, AK4, NFKBIZ, SLC3A2, ADGRG1, AQP2, EIF1AY, ALDOB, HOXA7, LDHA, SLPI, PPP1R3B, BCAS3, THBS1, ATP5F1A, FTH1, ACSM2B, SLC12A1
Column: Table_4.xlsx-PC-gene_id
Caption: representative DEGs in renal tubules in IgAN and control subjects ( Figure 3A and **Supplemental Table 4**)  DEGs in tubular cells from IgAN and control subjects  Click here for additional data file

Genes (494): RPS11, NFAT5, JUND, CRYAB, IER2, ANKRD37, VEZF1, DCDC2, NDUFS5, RPL3, KLF5, ATP5MF, ATP5F1A, RPL36, COX5A, MECOM, C12orf75, MUC15, AQP3, NSA2, NDUFB9, MTR, DEPP1, CITED2, ECI1, CYC1, RPS5, CACYBP, PAPOLA, ID2, CALB1, ACSM2A, FGL2, TXNIP, ATP5MK, GPBP1, PTPN13, MT1H, FDFT1, ASAP2, RPL9, CIB1, ASS1, PNRC1, CISD1, TNRC6B, MDH2, KNG1, PRPF38B, NHERF1, H1-10, DBI, RTN4, UGT2B7, TMEM176B, SOX4, PCF11, MCCD1, PRRC2C, IDI1, LDHB, MT-ND3, MED13L, HSPH1, AK4, ATRX, ADAMTS1, RPL27, SPINK1, THSD7A, NFKBIZ, EIF3K, ECHS1, ATP5F1E, HSP90AA1, MYO6, RPL34, DNAJB4, SLC8A1, RRAGD, GOLGB1, RPS19, IER3, UQCR11, DNAJC21, CPVL, ATP5F1B, COX7A1, CLU, COX4I1, SRRM2, RPS20, B2M, MARCKS, IGFBP5, RNF181, RPL18, ZFP36L1, DDX3Y, CHCHD10, SAT1, GSTA1, MPC1, ADH1C, PAX8, ATP5MC3, PPP1R10, DDX3X, GADD45G, TXN, RPN2, PIK3C2G, DEFB1, SRARP, TPM4, UQCRQ, ESD, ATP12A, RPSA, HNRNPU, PPP1R9A, RPL29, ATP5MC2, GNAQ, RPL27A, CEP78, RPL13, UMOD, RRAD, PEPD, UBL5, ANXA2, NDUFS8, PDZK1IP1, BRD2, RPS12, ARL4D, VDAC2, SMARCA5, GMNN, UCHL1, SRSF5, RPL21, ATF4, RHCG, CYB5R3, EBP, GALNT3, NEDD4L, RPL31, UQCR10, ALAS1, JUN, CHORDC1, FAU, TMEM176A, RASL11A, MYLIP, CTSA, SCGB2A1, CUTA, CLK1, RPS27, COX6A1, FABP1, MT-ND4L, ARID4B, WNK1, HSPA6, PTGR1, SRI, S100A13, AKAP9, BPTF, DDIT3, BAZ2B, LHX1, SF3B1, ABCC4, BCL3, SLC25A5, ACSL1, TAOK1, RPS15, COX6B1, GHITM, NDUFA11, RPS29, CHCHD2, RPL18A, RPL7, CXCL3, ATP5PF, TRA2B, SERTAD1, SLC4A4, SCD, RPS4Y1, LRRC75A, GPX3, EIF4G3, IDH2, ERG28, COX5B, GADD45B, UQCRFS1, CADPS2, HSD11B2, RBBP6, SRSF7, LDLR, COX8A, BRD3, COPRS, SSR4, RPL32, SRRM1, PFDN5, RPL8, PCNX4, ARSD, SINHCAF, EPS8, TSPO, TOB1, COX7C, KIF13B, NR2F2, EIF1AY, RRBP1, NUPR2, RPL38, ARL5B, HADHB, DNAJA1, ARHGAP6, CXCL14, ATP6V1G3, GAPDH, MSMO1, RPLP1, NDUFA3, MAFB, MAFF, RPS7, ING1, FDPS, HOXD8, COX7A2, RPL30, PTTG1IP, ATF3, GATM, JUNB, EIF5, RPS24, SLC25A4, ERP27, RPL15, MIOX, FXYD4, PTMS, CDH1, COXFA4, HINT1, HSPE1, BBLN, SPIRE1, RACGAP1, LGALS3, INSIG1, MT-CO1, UTP20, H3-3B, EIF1AX, EXOSC7, SPARCL1, ID4, KLF10, BSND, PACRG, RPS23, ARPP19, CEBPD, ATP6AP2, PHYH, ACSM2B, C16orf89, SYTL2, HMGCS2, RPL19, RPL10, RPS16, COX7B, TACSTD2, SLC26A4, DNAJB1, FAM107B, EGR1, RPS8, HLA-C, TBL1X, PCM1, RPL28, ALDH1A1, ZBTB20, RPL13A, KRT7, MT1G, ALDOB, MT1X, SLC38A2, RPL39, TOX3, ACAT2, TMEM101, RDH11, RPLP0, MT-ND1, GTF2I, RPL11, HLA-B, SLC22A8, SPTLC2, PMAIP1, SH2D4A, APOE, NPC2, FAM229A, RBM3, ANGPTL1, SLC25A39, RALBP1, ARHGAP24, RPS13, COX6C, PCMTD1, CA12, ARHGAP29, RPL24, ATP6V0B, LEPROT, TFCP2L1, COX7A2L, RPL41, TTC3, SPATS2L, ATP5F1D, AMD1, ATP5MG, RPL12, KITLG, FOSB, GATA3, SYAP1, RPS3, TSC22D1, RACK1, RPS14, RPS18, ERLN, DST, BSG, DCXR, CDV3, ATP6V1D, RPL35A, TUBB4B, BLVRB, ATP6V1E1, CLINT1, BTG1, PLAAT4, ATP5MC1, SLC4A1, SOX9, NDUFA6, ITM2C, ACSL3, ZNF503, RPL35, COBLL1, CTBP2, HSPA1A, BHMT2, TMEM258, EMX1, DSP, KMT2C, SLC16A9, GPX4, CKB, HES1, RPL7A, FAM24B, BCLAF1, UBA52, S100A4, ATP6V1F, RPS15A, EIF4A3, CHL1, BACE2, CALM3, SOCS3, PHF3, RPL26, PTPN11, TMEM106C, SHOC1, ABCB1, FOS, FUS, RPS27A, CDK2AP2, CXCL2, CCNL1, CCN2, CTSD, RPS21, KMT2A, QPRT, POU3F3, ZFP36L2, NDUFB7, CA2, BICC1, ATP5MJ, RPL23, URI1, NUCB2, HBEGF, RPLP2, SLC13A1, NDUFS7, ELF3, PURA, SYNE2, HEXIM1, SQLE, NCOR1, PRKAG2, CUL5, ATP1B3, PTP4A2, RAB3B, SMIM24, RSRP1, H4C3, THRSP, LIMCH1, SPP1, CTSB, CLCNKB, BTG2, UBE2S, CD2AP, SUCLG1, STC1, RTN3, RPL37, RPS28, MT-ND5, IRF1, CD83, FTL, VDAC1, RASD1, CHD3, PTBP3, EHF, ATP6V0D2, ATP5PO, NFKBIA, ID1, RAD21, AQP2, NUFIP2, RPS3A, HMGCS1, TTR, HSPA1B, HNRNPD, SLC25A3, HLA-A, HIPK2, RPS2, RPL37A, FTH1, NDUFB1, HMX2, PPP1R15A, DMAC1, HSP90AB1
Column: Table_4.xlsx-IC-gene_id
Caption: representative DEGs in renal tubules in IgAN and control subjects ( Figure 3A and **Supplemental Table 4**)  DEGs in tubular cells from IgAN and control subjects  Click here for additional data file

Paper: PMC8085501 (part 6 of 12)
